Gene lists read by software from the paper's tables and supplementary files (Rummagene). Names were converted to human gene symbols, whatever the organism studied; row order is not kept.

Genes (467): ABL1 ABRAXAS1 ACVR1 AGO2 AKT1 AKT2 AKT3 ALK ALOX12B AMER1 ANKRD11 APC AR ARAF ARID1A ARID1B ARID2 ARID5B ASXL1 ASXL2 ATM ATR ATRX AURKA AURKB AXIN1 AXIN2 AXL B2M BABAM1 BAP1 BARD1 BBC3 BCL10 BCL2 BCL2L1 BCL2L11 BCL6 BCOR BIRC3 BLM BMPR1A BRAF BRCA1 BRCA2 BRD4 BRIP1 BTK CALR CARD11 CARM1 CASP8 CBFB CBL CCND1 CCND2 CCND3 CCNE1 CCNQ CD274 CD276 CD79A CD79B CDC42 CDC73 CDH1 CDK12 CDK4 CDK6 CDK8 CDKN1A CDKN1B CDKN2A CDKN2B CDKN2C CEBPA CENPA CHEK1 CHEK2 CIC COP1 CREBBP CRKL CRLF2 CSDE1 CSF1R CSF3R CTCF CTLA4 CTNNB1 CUL3 CXCR4 CYLD CYSLTR2 DAXX DCUN1D1 DDR2 DICER1 DIS3 DNAJB1 DNMT1 DNMT3A DNMT3B DOT1L DROSHA DUSP4 E2F3 EED EGFL7 EGFR EIF1AX EIF4A2 EIF4E ELF3 ELOC EP300 EPAS1 EPCAM EPHA3 EPHA5 EPHA7 EPHB1 ERBB2 ERBB3 ERBB4 ERCC2 ERCC3 ERCC4 ERCC5 ERF ERG ERRFI1 ESR1 ETV1 ETV6 EZH1 EZH2 FANCA FANCC FAT1 FBXW7 FGF19 FGF3 FGF4 FGFR1 FGFR2 FGFR3 FGFR4 FH FLCN FLT1 FLT3 FLT4 FOXA1 FOXL2 FOXO1 FOXP1 FUBP1 FYN GATA1 GATA2 GATA3 GLI1 GNA11 GNAQ GNAS GPS2 GREM1 GRIN2A GSK3B H1-2 H2BC5 H3-3A H3-3B H3-4 H3-5 H3C1 H3C10 H3C11 H3C12 H3C13 H3C14 H3C2 H3C3 H3C4 H3C6 H3C7 H3C8 HGF HLA-A HLA-B HNF1A HOXB13 HRAS ICOSLG ID3 IDH1 IDH2 IFNGR1 IGF1 IGF1R IGF2 IKBKE IKZF1 IL10 IL7R INHA INHBA INPP4A INPP4B INPPL1 INSR IRF4 IRS1 IRS2 JAK1 JAK2 JAK3 JUN KDM5A KDM5C KDM6A KDR KEAP1 KIT KLF4 KMT2A KMT2B KMT2C KMT5A KNSTRN KRAS LATS1 LATS2 LMO1 LYN MALT1 MAP2K1 MAP2K2 MAP2K4 MAP3K1 MAP3K13 MAP3K14 MAPK1 MAPK3 MAPKAP1 MAX MCL1 MDC1 MDM2 MDM4 MED12 MEF2B MEN1 MET MGA MITF MLH1 MPL MRE11 MSH2 MSH3 MSH6 MSI1 MSI2 MST1 MST1R MTOR MUTYH MYC MYCL MYCN MYD88 MYOD1 NBN NCOA3 NCOR1 NEGR1 NF1 NF2 NFE2L2 NFKBIA NKX2-1 NKX3-1 NOTCH1 NOTCH2 NOTCH3 NOTCH4 NPM1 NRAS NSD1 NSD2 NSD3 NTHL1 NTRK1 NTRK2 NTRK3 NUF2 NUP93 PAK1 PAK5 PALB2 PARP1 PAX5 PBRM1 PDCD1 PDCD1LG2 PDGFRA PDGFRB PDPK1 PGR PHOX2B PIK3C2G PIK3C3 PIK3CA PIK3CB PIK3CD PIK3CG PIK3R1 PIK3R2 PIK3R3 PIM1 PLCG2 PLK2 PMAIP1 PMS1 PMS2 PNRC1 POLD1 POLE PPARG PPM1D PPP2R1A PPP4R2 PPP6C PRDM1 PRDM14 PREX2 PRKAR1A PRKCI PRKD1 PRKN PTCH1 PTEN PTP4A1 PTPN11 PTPRD PTPRS PTPRT RAB35 RAC1 RAC2 RAD21 RAD50 RAD51 RAD51B RAD51C RAD51D RAD52 RAD54L RAF1 RARA RASA1 RB1 RBM10 RECQL RECQL4 REL RET RHEB RHOA RICTOR RIT1 RNF43 ROS1 RPS6KA4 RPS6KB2 RPTOR RRAGC RRAS RRAS2 RTEL1 RUNX1 RXRA RYBP SDHA SDHAF2 SDHB SDHC SDHD SESN1 SESN2 SESN3 SETD2 SF3B1 SH2B3 SH2D1A SHOC2 SHQ1 SLX4 SMAD2 SMAD3 SMAD4 SMARCA4 SMARCB1 SMARCD1 SMO SMYD3 SOCS1 SOS1 SOX17 SOX2 SOX9 SPEN SPOP SPRED1 SRC SRSF2 STAG2 STAT3 STAT5A STAT5B STK11 STK40 SUFU SUZ12 SYK TAP1 TAP2 TBX3 TCF3 TCF7L2 TEK TENT5C TERT TET1 TET2 TGFBR1 TGFBR2 TMEM127 TMPRSS2 TNFAIP3 TNFRSF14 TOP1 TP53 TP53BP1 TP63 TRAF2 TRAF7 TSC1 TSC2 TSHR U2AF1 UPF1 VEGFA VHL VTCN1 WHR1 WT1 WWTR1 XIAP XPO1 XRCC2 YAP1 YES1 ZFHX3 ZRSR2
Column: PCMR-35-605-s001.xlsx-468_genes-Approved_Symbol
Caption: number alterations, and selected promoter mutations and structural rearrangements in 468 cancer‐associated genes (Table **S1**)  Table S1  Click here for additional data file

Genes (19): ALK BRAF CD74 DNAJB1 EGFR ETV6 EWSR1 FGFR2 FGFR3 MET NAB2 NTRK1 NTRK2 PAX8 RELA RET ROS1 TFE3 TMPRSS2
Column: PCMR-35-605-s001.xlsx-70_introns-GeneID
Caption: number alterations, and selected promoter mutations and structural rearrangements in 468 cancer‐associated genes (Table **S1**)  Table S1  Click here for additional data file

Genes (90): ABRAXAS1 ALK APC ATM BAP1 BARD1 BLM BMPR1A BRCA1 BRCA2 BRIP1 CDC73 CDH1 CDK4 CDKN2A CEBPA CHEK2 DICER1 EGFR EPCAM ERBB2 ERCC3 ETV6 FANCA FANCC FH FLCN GATA2 HOXB13 HRAS KIT KRAS MEN1 MET MITF MLH1 MRE11 MSH2 MSH3 MSH6 MUTYH NBN NF1 NF2 NRAS NTHL1 PALB2 PAX5 PDGFRA PHOX2B PMS2 POLD1 POLE PPM1D PTCH1 PTEN RAD50 RAD51 RAD51B RAD51C RAD51D RB1 RECQL RECQL4 RET RTEL1 RUNX1 SDHA SDHAF2 SDHB SDHC SDHD SMAD3 SMAD4 SMARCA4 SMARCB1 STK11 SUFU TERT TET1 TET2 TGFBR1 TGFBR2 TMEM127 TP53 TSC1 TSC2 VHL WT1 YAP1
Column: PCMR-35-605-s001.xlsx-PartC_germline_90_genes-Gene
Caption: number alterations, and selected promoter mutations and structural rearrangements in 468 cancer‐associated genes (Table **S1**)  Table S1  Click here for additional data file

Paper: PMC9640183
